Paper: PMC6843513
Gene lists read by software from the paper's tables and supplementary files (Rummagene). Names were converted to human gene symbols, whatever the organism studied; row order is not kept.

Column: biomolecules-09-00517.nxml--Gene
Caption: Mix (Applied Biosystems). SYBR Green qPCR was performed using the specific primers listed in **Table 1**  Primer sets used in RT–PCR analysisCPT2PPARγPPARαFASATGLFATP2FATP5CD36ACC
Genes (6): CD36, CPT2, FAS, PNPLA2, SLC27A2, SLC27A5
